Source: Rummagene, which extracts columns of genes from supplementary tables. Genes are given as human symbols even where the study used another organism, and not in the table's order.

Genes (664): ABCA3 ACACB ACAD9 ACO1 ACSL4 ACSS3 ACTA2 ACTC1 ACTG2 ACVR1 ADAMTS5 ADCY5 ADD1 ADGRA2 ADRA2B AFAP1L2 AIMP2 ALDH1A2 ALKBH2 ANAPC5 ANGPT1 ANGPTL1 ANOS1 ANXA6 AOC3 AOX1 APBB1 APOBEC3C ARAP3 ARHGAP20 ARHGAP23 ARHGEF17 ARHGEF26 ARHGEF4 ARHGEF9 ARID3A ARMCX1 ARSJ ASB2 ASF1B ASNS ASPM ATP1A2 ATP1B2 ATP2B4 ATRNL1 AURKA AURKB B3GNT9 BBC3 BFAR BIRC5 BLM BNIP3L BSPRY BTBD3 BUB1 BUB1B C1QTNF1 C7 CACHD1 CACNA1C CALD1 CAMK1G CAMK2G CAND2 CARS1 CASKIN1 CAST CAT CAV1 CAV2 CAVIN1 CAVIN2 CBX2 CBX3 CBX4 CBX7 CBX8 CCDC178 CCDC69 CCDC78 CCDC8 CCDC85A CCNA2 CCNB1 CCNB2 CCNE1 CCNF CD59 CD99L2 CDADC1 CDC20 CDC42EP3 CDCA3 CDCA5 CDCA8 CDH23 CDH3 CDK1 CDKN3 CDT1 CENPE CENPF CENPH CENPM CENPU CEP55 CEP83 CFL2 CGNL1 CHEK2 CHMP4C CHRDL1 CHST3 CHTF18 CIBAR1 CKS2 CLIC6 CLIP3 CLIP4 CLN5 CLNS1A COCH COL13A1 COL4A6 COLGALT1 COPS5 CORO2B CPAMD8 CPED1 CPNE7 CPQ CRIM1 CRISPLD2 CSKMT CSPG4 CSRP1 CTF1 CTHRC1 CTTNBP2 CYBRD1 CYP27A1 CYP3A5 CYTL1 DACH1 DBNDD2 DCHS1 DCTN1 DDIAS DECR1 DENND2B DEPDC1B DGKG DNAJB5 DNASE1L2 DNMT3B DPT DPYSL3 DSCC1 DSTN DUOX1 DVL1 DYNC1I1 E2F1 E2F2 EDA2R EDNRB EFNB1 EHD2 EID3 EIF2AK1 EIF3B EIF3H ELOC EMCN EME1 ENTPD3 ENTR1 ENY2 EOGT EPAS1 EPHB1 ERCC6L ESD ESPL1 ESRP1 ETNK2 EVC2 EXOSC5 EZH2 FAM107A FAM124A FAM153A FAM222A FANCD2 FANCI FASTKD4 FAT4 FAXDC2 FBLIM1 FBXL22 FBXO17 FERMT2 FEZ1 FEZ2 FGF2 FGFR1 FHL1 FKBP7 FLNA FLNC FNDC5 FOXF1 FOXM1 FOXO1 FRAT2 FRMD6 FXYD6 FZD10 FZD7 GAS1 GATM GCOM1 GEMIN6 GFRA1 GGCT GINS2 GIPC2 GLI2 GNAI2 GNAL GNAO1 GNB5 GOLGA7B GPD1L GPM6B GPR161 GPRASP1 GPRASP2 GPRC5B GPX3 GRK5 GRPEL2 GSTM2 GSTM4 GSTM5 GTPBP3 GTSE1 HAAO HACD1 HES6 HFE HIF3A HJURP HK1 HLF HMGA1 HMMR HOXD13 HS3ST3A1 HSPB6 HSPB8 HSPD1 ID2 ID4 IL11 IL33 IQGAP3 IRAG1 IRAK1 IRAK3 ITGA3 ITGA7 ITGA9 ITIH5 ITM2B IWS1 JAZF1 JPH2 JPH4 KANK1 KANK2 KAT2A KATNAL2 KCNAB1 KCNIP3 KCNK3 KCNMB1 KDR KIAA1614 KIF11 KIF15 KIF18B KIF20A KIF2C KIF4A KIFC1 KIT KL KLF8 KLHL5 KLK11 LACC1 LAPTM4A LDB2 LDB3 LDHB LETM1 LGR6 LIMS2 LIX1L LMO4 LMOD1 LPAR1 LRATD2 LRCH1 LRFN1 LRRC17 LRRC34 LRRC56 LSM5 LTBP4 LYVE1 MAL2 MAMDC2 MAMLD1 MAP1A MAP1B MASP1 MBNL2 MCAM MCC MCCC1 MCM7 MEIS1 MEIS2 MELK MFN2 MGAT4B MID1 MIS18A MIX23 MKI67 MKX MOK MPL MPP2 MRPL13 MRPL15 MRPL37 MRPS2 MRPS33 MRRF MSMB MSRB3 MXRA7 MYBL2 MYH11 MYL9 MYLK MYOCD MYOF NACAD NAP1L1 NCAPG NCAPH NCKAP5L NDRG2 NDUFAF6 NDUFB9 NECAB1 NEFH NES NEXN NFS1 NID2 NINL NIT2 NLE1 NME1 NOL10 NOP16 NOP56 NPM1 NPR2 NPTN NR3C1 NRK NSMCE2 NTN1 NTN4 NTRK3 NUDT15 NUF2 NUP210 NUSAP1 NYNRIN OGN OIP5 OLFML2A ORC1 ORC6 OSER1 OXER1 OXSM PABPC1 PALLD PARM1 PARVA PBK PCBD1 PCIF1 PCLAF PDE2A PDE4A PDE6B PDE8B PDGFD PDK4 PDZRN4 PGAP1 PGAP2 PGM5 PGRMC1 PIMREG PIP5K1B PIPOX PITPNM3 PJA2 PKMYT1 PKP3 PLEKHG5 PLEKHH2 PLK1 PLPP3 PLXNA2 PMPCB PMS2 POC1A POGLUT3 POLD2 POLG2 POLQ POPDC2 POU5F1B PPP1R12B PPP1R14B PPP3CB PRC1 PRDM8 PRELID3A PRICKLE2 PRKCB PRNP PRR7 PTDSS1 PTGES3 PTGIS PTTG1 PYCR1 PYGM RAB17 RAB40A RAB40C RAC3 RACGAP1 RAD54B RAD54L RALB RAN RASD2 RASL12 RBFOX2 RBMS1 RCBTB2 RCC2 REPIN1 REXO4 RFC4 RFLNB RGMA RGS11 RHBDL3 RHOJ RHOQ RIMS3 RIPOR2 RMDN2 RND2 RND3 RNF112 RNF180 RNF212 ROR2 RPL22L1 RPL30 RPL36A RPUSD1 RRM2 RRS1 RTL5 RTN4 RUMY2 RUMY4 RUSC2 RUVBL1 SACK1H SAPCD2 SCARA3 SCHIP1 SCN4B SCPEP1 SCRN1 SEMA5A SEMA6D SH3PXD2B SHCBP1 SHE SHMT2 SIK3 SKA1 SKA3 SLC12A4 SLC16A2 SLC16A5 SLC19A1 SLC22A17 SLC25A10 SLC25A12 SLC25A19 SLC25A33 SLC29A2 SLC2A4 SLC2A5 SLC35D2 SLC35D4 SLC45A1 SLC46A3 SLC7A11 SLC8A1 SLCO2A1 SLMAP SMAD3 SMIM10 SNAI2 SORBS1 SORBS2 SORCS2 SORT1 SPAG5 SPARCL1 SPC25 SPEG SPOCK3 SPON1 SPRY1 SPRY2 SRD5A2 SRL SRPX SSPN ST8SIA1 STARD8 STAT5B STMN1 STXBP5L SUCLA2 SUPV3L1 SV2A SVIL SYDE1 SYNM SYNPO2 TACC3 TAF1D TATDN1 TATDN2 TBC1D1 TBC1D2 TCEAL2 TCEAL5 TCEAL6 TCEAL7 TCF7L1 TENT5B TFAP4 TGFB1I1 TGFBR3 THSD4 TIMM8A TIMM9 TIMP3 TINAGL1 TK1 TKT TLN1 TMEM106A TMEM120B TMEM183A TMEM184A TMEM185B TMEM237 TMEM52 TMLHE TNS1 TOMM70 TONSL TOP1MT TOP2A TOR1AIP1 TP53INP2 TPM1 TPRN TPX2 TRAF7 TRAIP TRAP1 TRIP13 TRMT10A TRMT10C TRO TROAP TRPC4 TRUB2 TSEN2 TSFM TSPAN18 TSPYL2 TTC28 TXN TXNIP TYW2 UBALD2 UBE2C UBE2Q2 UBE2T UCK2 USP11 VANGL2 VAV2 VCL VPS36 VSTM4 VWA5A WBP4 WDFY2 WDR1 WDR5 WDR62 WDR75 XK XTBD1 ZMYND19 ZNF154 ZNF165 ZNF185 ZNF285 ZNF516 ZNF598 ZNF655 ZNF695 ZNF839 ZP3
Column: MOL2-12-1559-s007.xlsx-Sheet1-Table_S1_Differentially_expression_genes_DEGs_of_a_9-gene_signature_identified_in_the_TCGA_Provisional_dataset
Caption: of 696 differentially expressed genes (DEGs), which were defined at q < 0.001 (Table **S1**)  Table S1. Differentially expression genes (DEGs) of a 9‐gene signature identified in the TCGA Provisional dataset  Click here for additional data file

Genes (15): ASNS AURKA CASKIN1 CGNL1 CTHRC1 DNMT3B GOLGA7B MCCC1 MGAT4B OIP5 SLC25A33 SLCO2A1 SUPV3L1 TATDN2 VAV2
Column: MOL2-12-1559.nxml--Gene; MOL2-12-1559.nxml--Genes
Caption: and association of individual genes with BCR was determined using Cox PH regression (Table **6**)  Cutpoint and Cox coefficients of SigMuc1NW component genes in the MSKCC cohortaSLCO2A1CGNL1SUPV3L1TATDN2MGAT4BVAV2SLC25A33MCCC1ASNSCASKIN1DNMT3BAURKAOIP5CTHRC1GOLGA7B

Genes (9): ASNS HR MGAT4B OIP5 SLC25A33 SLCO2A1 SUPV3L1 TATDN2 VAV2
Column: MOL2-12-1559.nxml--Factors

Paper: PMC6120243
